Gene lists read by software from the paper's tables and supplementary files (Rummagene). Names were converted to human gene symbols, whatever the organism studied; row order is not kept.

Genes (8): ALKBH5, FTO, METTL14, METTL3, WTAP, YTHDC1, YTHDF1, YTHDF2
Column: main.nxml--Gene
Caption: analysis was applied to estimate the associations between each selected SNP and glioma risk (**Table 1**)  Association of m6A modification core genes and glioma risk in Southern Chinese childrenALKBH5METTL3METTL14WTAPYTHDC1YTHDF1YTHDF2FTO

Paper: PMC7889446
